Gene lists read by software from the paper's tables and supplementary files (Rummagene). Names were converted to human gene symbols, whatever the organism studied; row order is not kept.

Genes (5): ERBB2, GPA33, GPC3, KAT2B, MSLN
Column: v1.xml-Table_3-Target

Paper: PMC13746664
